Source: Rummagene, which extracts columns of genes from supplementary tables. Genes are given as human symbols even where the study used another organism, and not in the table's order.

Genes (6): CDH26, FBXL7, CNTN1, TNFAIP6, TEAD4, NAP1L3
Column: 12885_2025_14109_MOESM1_ESM.docx-0-Gene

Paper: PMC12004775
